Paper: PMC6151558
Source: Rummagene, which extracts columns of genes from supplementary tables. Genes are given as human symbols even where the study used another organism, and not in the table's order.

Column: molecules-22-01717.nxml--Transcript
Caption: Master Mix (Thermo Fisher Scientific, Waltham, MA, USA) and sequence-specific primers, as indicated in **Table 1**  Oligonucleotide sequences used for RQ-PCR analysisMCTP1RS100A3C4orf18HERC5ABCC2GAPDHβ-actinHPRT1B2M
Genes (8): ABCC2, B2M, GAPDH, GASK1B, HERC5, HPRT1, MCTP1, S100A3
